Paper: PMC11544904
Source: Rummagene, which extracts columns of genes from supplementary tables. Genes are given as human symbols even where the study used another organism, and not in the table's order.

Column: diagnostics-14-02376.nxml-Table_3-Gene
Genes (13): ELF2 FBN2 FOXP1 LIMS1 LRRC4C NEMP2 SGIP1 SOX4 SYT14 TCF4 TJP1 ZEB1 ZNF138
